Paper: PMC8435175
Source: Rummagene, which extracts columns of genes from supplementary tables. Genes are given as human symbols even where the study used another organism, and not in the table's order.

Column: 10238_2021_Article_760.nxml--Description
Caption: neutral granulocytes. At the same time, we analyzed different subsets of T cells, namely Th**1**  Correlation analysis between FURIN and related genes and markers of immune cells in TIMERCorCD8+T cellCD8BB cellFCRL2T cellCD3ECD2MonocyteCSF1RTAMIL10NeutrophilDendritic cellHLA-DQB1HLA-DRAHLA-DPA1CD1CTh1STAT4IFNGTh2STAT5AIL13TfhICOSCXCL13Th17TregTGFB1T cell exhaustionLAG3HAVCR2
Genes (20): CD1C, CD2, CD3E, CD8B, CSF1R, CXCL13, FCRL2, HAVCR2, HLA-DPA1, HLA-DQB1, HLA-DRA, ICOS, IFNG, IL10, IL13, LAG3, STAT4, STAT5A, STIM1, TGFB1
